Paper: PMC8728942
Gene lists read by software from the paper's tables and supplementary files (Rummagene). Names were converted to human gene symbols, whatever the organism studied; row order is not kept.

Column: 12890_2021_1799_MOESM7_ESM.xlsx-Table_S1-Table_S1_The_293_ferroptosis-related_genes_used_in_the_study
Caption: 190 FRGs were respectively obtained from GeneCards and PubMed in the study (Additional file **7**)  Additional file 7: Table S1. The 293 ferroptosis-related genes used in the study
Genes (287): HMGB1 IFNG ITGB8 TFRC SLC11A2 PRKCA AIFM2 FBXW7 BAP1 PHKG2 DECR1 PEBP1 ARF6 ALOX12 CDH1 IDH1 PLP1 FTL VDR MDM2 SAT1 HMOX1 GCLM CDKN2A PRDX1 AHCY PANX2 MUC1 ABCC1 COQ2 SCP2 BMAL1 CARS1 CHMP5 FANCD2 TFR2 TFAP2A SAT2 DNAJB6 HRAS G6PD FTMT MAPT TF CDKN1A ACSF2 TLR4 NRAS PRC1 PLIN2 SLC1A5 LAMP2 SP1 TFAM STING1 ANO6 SESN2 CHAC1 MPO NR5A2 NOX4 TXN PRDX5 FLT3 TP53 AKR1C2 HELLS ACACA ULK2 FDFT1 HNRNPA1 ABHD12 EPAS1 DLD NOX1 PAX3 CISD2 IREB2 TGFBR1 SQLE IDH2 MTOR SLC40A1 HSPA8 ATP5MC3 HSF1 PRDX6 GOT1 ERN1 STAT3 VDAC3 RPL8 AURKA SCD NEDD4 PRNP GABARAPL2 YWHAE SIAH2 CFTR EMC2 PSAT1 LONP1 SLC39A14 MTDH LATS1 GFER NFS1 LPIN1 ATG5 TPD52 PARK7 MAPK9 EGLN1 LATS2 GPX4 D2HGDH RAB7A PCBP1 MT1G CYBB SOCS1 MFN2 ACSL3 NQO1 MIOX PTGS2 FXN RNF113A CTSB GABARAPL1 HILPDA SMAD3 MAPK3 HSBP1 PIK3CA MAPK8 CHMP6 HIF1A MYC ATF3 HMGCR EMP1 DUOX1 NAA38 TFAP2C ALDH3A2 BID POLG SOD2 MAPK1 GCH1 ATG3 SLC2A4 USP7 HDDC3 PRKAA1 SLC2A14 EIF4A1 SLC38A1 EIF2AK3 SQSTM1 ALOX15B ELAVL1 ATG16L1 SNX4 CRYAB DPP4 SRC CCL5 MAP1LC3C SLC39A8 ISCU SLC7A11 GCLC FBXL5 CGAS IDO1 PCBP2 PROM2 KRAS DUOX2 GDF15 GSS AHCYL1 CBS ALOX15 HBA1 ULK1 ANGPTL4 ACSL6 JUN HSPB1 NFE2L2 NOX3 STEAP3 MYB KEAP1 CS CD44 CP AKR1C3 NOX5 SMPD1 BRD4 VDAC1 ACO1 BACH1 ACACB EGLN2 FTH1 ATF4 STMN1 SLC3A2 GLUD1 TP63 G3BP1 FH AKR1C1 ZEB1 GABPB1 VHL PML EGFR YY1AP1 NCOA3 EHMT2 NF2 NCOA4 TNFAIP3 MAP3K5 HIC1 WIPI1 ALDH3A1 RNF20 CXXC1 ATG4D CISD1 AIFM1 STYK1 LOX ACVR1B ATG13 ATRAID WDR76 VDAC2 RB1 PRKAA2 HNF4A BECN1 OTUB1 ALOXE3 ACSL4 ACSL5 MAPK14 MTF1 ACSL1 FADS2 GLS2 ENPP2 WIPI2 ALOX12B EIF2AK2 ATG7 MAP1LC3B MIF POR PGD ITGA6 PANX1 HSPA5 FOXM1 ALOX5 ITGB4 ATM MAP1LC3A SIRT1 MDM4 RELA CA9 TMBIM4 LPCAT3 ZFP36 CDO1 KDM3B CAV1 NADK

Column: 12890_2021_1799_MOESM8_ESM.xlsx-Table_S2-Unnamed_2
Caption: Encyclopedia of Genes and Genomes (KEGG) analyses were conducted by the R package "clusterProfiler" (v.3.1**8**)  Additional file 8: Table S2. The annotated gene set file used in ssGSEA
Genes (32): BACH2 IL12RB2 PMCH NOS2 CD14 KLRC1 CLEC4C CD2 GPR146 CD163 CD8A HLA-E CMA1 B2M PDCD1 CCL5 IFNG BTLA CD4 IDO1 CCL16 CD40 VSIR CD1A EVI2B PRF1 ITM2C CD83 CCL17 CD3D DDX4 CXCL10

Column: 12890_2021_1799_MOESM8_ESM.xlsx-Table_S2-Unnamed_3
Caption: Encyclopedia of Genes and Genomes (KEGG) analyses were conducted by the R package "clusterProfiler" (v.3.1**8**)  Additional file 8: Table S2. The annotated gene set file used in ssGSEA
Genes (32): CD3E CSF1R PLAT SELP CXCL13 CD38 HLA-A CD8B KLRF1 MS4A2 CD274 VSIR TPO HSD17B11 MRC1 LAG3 CD80 IFIT1 LAIR2 BANK1 CD1E LAMP3 CTLA4 CD58 CCL22 CD226 TMPRSS6 CXCR3 CD19 CCL2 GZMA TBX21

Column: 12890_2021_1799_MOESM8_ESM.xlsx-Table_S2-Unnamed_4
Caption: Encyclopedia of Genes and Genomes (KEGG) analyses were conducted by the R package "clusterProfiler" (v.3.1**8**)  Additional file 8: Table S2. The annotated gene set file used in ssGSEA
Genes (28): BLK CTSC IFIT2 CTLA4 CD2 CCL5 CD160 HLA-C CD27 TGFBR2 CXCR5 CCL1 CD209 CD8B TAP1 VSIG4 KDM6B LGALS9 PTPRC TPSAB1 GZMB CD70 IRF5 SMAD2 CCND1 THEMIS2 KIR2DL1 AHR

Column: 12890_2021_1799_MOESM8_ESM.xlsx-Table_S2-Unnamed_5
Caption: Encyclopedia of Genes and Genomes (KEGG) analyses were conducted by the R package "clusterProfiler" (v.3.1**8**)  Additional file 8: Table S2. The annotated gene set file used in ssGSEA
Genes (23): IFIT3 BCL6 ICOSLG MEGF9 BTLA CXCR6 TNFRSF9 CD28 HAVCR2 LGMN LAPTM4B IL6 FPR1 GLYR1 PDCD1LG2 STAT4 IL3RA KIR2DL3 CXCL2 MS4A4A CD244 CXCL10 CCL13

Column: 12890_2021_1799_MOESM8_ESM.xlsx-Table_S2-Unnamed_6
Caption: Encyclopedia of Genes and Genomes (KEGG) analyses were conducted by the R package "clusterProfiler" (v.3.1**8**)  Additional file 8: Table S2. The annotated gene set file used in ssGSEA
Genes (20): CXCL13 FCGR1A ICOS IL21 GZMB TFRC CCL14 MNDA CD38 GATA3 SLAMF1 KIR3DL1 HLA-DQB1 CD79A PLAUR CD274 NECTIN3 CD40LG IRF7 CCL20

Column: 12890_2021_1799_MOESM8_ESM.xlsx-Table_S2-Unnamed_7
Caption: Encyclopedia of Genes and Genomes (KEGG) analyses were conducted by the R package "clusterProfiler" (v.3.1**8**)  Additional file 8: Table S2. The annotated gene set file used in ssGSEA
Genes (18): ICOS CXCL9 RNF145 NLRP12 F5 CTLA4 IL26 KIR3DL2 TNFSF14 TGFBR3 ISG20 IL12RB2 IRF8 HLA-DQB2 CD79B CD80 AIM2 IL1A

Column: 12890_2021_1799_MOESM8_ESM.xlsx-Table_S2-Unnamed_8
Caption: Encyclopedia of Genes and Genomes (KEGG) analyses were conducted by the R package "clusterProfiler" (v.3.1**8**)  Additional file 8: Table S2. The annotated gene set file used in ssGSEA
Genes (18): LILRA4 NETO2 TNFSF15 SLAMF1 NCAM1 GNLY IL11RA HAVCR2 STAT6 MMP7 LTA PADI4 PDCD1LG2 TIGIT MX1 HLA-DQA2 CXCL8 FCRL1

Column: 12890_2021_1799_MOESM8_ESM.xlsx-Table_S2-Unnamed_9
Caption: Encyclopedia of Genes and Genomes (KEGG) analyses were conducted by the R package "clusterProfiler" (v.3.1**8**)  Additional file 8: Table S2. The annotated gene set file used in ssGSEA
Genes (18): ICAM1 CCL11 PHEX NCR1 IL13 FCRL3 SELL TIGIT MX2 HLA-DQA1 KLRD1 CSF2 GZMB ADAT2 TNFRSF18 TNFSF18 LAG3 CCL7

Column: 12890_2021_1799_MOESM8_ESM.xlsx-Table_S2-Unnamed_10
Caption: Encyclopedia of Genes and Genomes (KEGG) analyses were conducted by the R package "clusterProfiler" (v.3.1**8**)  Additional file 8: Table S2. The annotated gene set file used in ssGSEA
Genes (16): STAT1 TRANK1 LAIR1 HVCN1 TNFRSF25 CD70 CCL22 CHST2 IRF4 PLD4 MX2 IFNG IL4I1 HLA-A TNFSF4 RSAD2

Column: 12890_2021_1799_MOESM8_ESM.xlsx-Table_S2-Unnamed_11
Caption: Encyclopedia of Genes and Genomes (KEGG) analyses were conducted by the R package "clusterProfiler" (v.3.1**8**)  Additional file 8: Table S2. The annotated gene set file used in ssGSEA
Genes (14): RALGPS2 TIGIT IL33 TNFSF9 CXCL11 TNFRSF4 PTCRA TNFSF10 HLA-DMA CXCL9 PRKCQ IL12A TNFSF8 CTLA4

Column: 12890_2021_1799_MOESM8_ESM.xlsx-Table_S2-Unnamed_12
Caption: Encyclopedia of Genes and Genomes (KEGG) analyses were conducted by the R package "clusterProfiler" (v.3.1**8**)  Additional file 8: Table S2. The annotated gene set file used in ssGSEA
Genes (12): CEACAM8 NFE2L3 CXCL12 IL12B TNFRSF8 CCR7 HLA-DOB TNFSF9 CD19 ICOSLG FCRL5 ANXA1

Column: 12890_2021_1799_MOESM8_ESM.xlsx-Table_S2-Unnamed_13
Caption: Encyclopedia of Genes and Genomes (KEGG) analyses were conducted by the R package "clusterProfiler" (v.3.1**8**)  Additional file 8: Table S2. The annotated gene set file used in ssGSEA
Genes (11): KIR3DL1 IRF1 HLA-DRB1 TLR2 TNFRSF9 CXCL10 CD27 SIRPG ITGAM LIMA1 EDN1

Column: 12890_2021_1799_MOESM8_ESM.xlsx-Table_S2-Unnamed_14
Caption: Encyclopedia of Genes and Genomes (KEGG) analyses were conducted by the R package "clusterProfiler" (v.3.1**8**)  Additional file 8: Table S2. The annotated gene set file used in ssGSEA
Genes (10): HFE PRF1 CD86 CD40 IL1R2 PLA2G2D FUT4 BMPER LPXN TNFSF14

Column: 12890_2021_1799_MOESM8_ESM.xlsx-Table_S2-Unnamed_15
Caption: Encyclopedia of Genes and Genomes (KEGG) analyses were conducted by the R package "clusterProfiler" (v.3.1**8**)  Additional file 8: Table S2. The annotated gene set file used in ssGSEA
Genes (8): BMP8A CXCL9 ICOS IL2RG ITGA2 PDCD1 STAT1 HLA-B

Column: 12890_2021_1799_MOESM8_ESM.xlsx-Table_S2-Unnamed_16
Caption: Encyclopedia of Genes and Genomes (KEGG) analyses were conducted by the R package "clusterProfiler" (v.3.1**8**)  Additional file 8: Table S2. The annotated gene set file used in ssGSEA
Genes (8): CXCL11 HLA-DRB5 TBX21 HSDL2 IL6 MX1 LAIR1 CCL5

Column: 12890_2021_1799_MOESM8_ESM.xlsx-Table_S2-Unnamed_17
Caption: Encyclopedia of Genes and Genomes (KEGG) analyses were conducted by the R package "clusterProfiler" (v.3.1**8**)  Additional file 8: Table S2. The annotated gene set file used in ssGSEA
Genes (7): TNFRSF8 LCK IL21R IL1B HTATIP2 HLA-DOA HMOX1

Column: 12890_2021_1799_MOESM8_ESM.xlsx-Table_S2-Unnamed_18
Caption: Encyclopedia of Genes and Genomes (KEGG) analyses were conducted by the R package "clusterProfiler" (v.3.1**8**)  Additional file 8: Table S2. The annotated gene set file used in ssGSEA
Genes (7): FKBP1A TRAF3IP3 IL17B HLA-DPB1 CD276 TNFSF15 TLR2

Column: 12890_2021_1799_MOESM8_ESM.xlsx-Table_S2-Unnamed_19
Caption: Encyclopedia of Genes and Genomes (KEGG) analyses were conducted by the R package "clusterProfiler" (v.3.1**8**)  Additional file 8: Table S2. The annotated gene set file used in ssGSEA
Genes (7): CD86 IL1R1 TIGIT TNFRSF9 TNFRSF14 HLA-DRA TIRAP

Column: 12890_2021_1799_MOESM8_ESM.xlsx-Table_S2-Unnamed_20
Caption: Encyclopedia of Genes and Genomes (KEGG) analyses were conducted by the R package "clusterProfiler" (v.3.1**8**)  Additional file 8: Table S2. The annotated gene set file used in ssGSEA
Genes (6): MAL IL33 IDO2 CD69 ILF2 CCR8

Column: 12890_2021_1799_MOESM8_ESM.xlsx-Table_S2-Unnamed_21
Caption: Encyclopedia of Genes and Genomes (KEGG) analyses were conducted by the R package "clusterProfiler" (v.3.1**8**)  Additional file 8: Table S2. The annotated gene set file used in ssGSEA
Genes (6): PTGES CX3CR1 LILRB1 ICAM1 CD276 LTA

Column: 12890_2021_1799_MOESM8_ESM.xlsx-Table_S2-Unnamed_22
Caption: Encyclopedia of Genes and Genomes (KEGG) analyses were conducted by the R package "clusterProfiler" (v.3.1**8**)  Additional file 8: Table S2. The annotated gene set file used in ssGSEA
Genes (7): TNFRSF12A HLA-F DOK2 SLC35F2 CCRL2 CCR8 CD40

Column: 12890_2021_1799_MOESM8_ESM.xlsx-Table_S2-Unnamed_23
Caption: Encyclopedia of Genes and Genomes (KEGG) analyses were conducted by the R package "clusterProfiler" (v.3.1**8**)  Additional file 8: Table S2. The annotated gene set file used in ssGSEA
Genes (7): TNFSF12 HLA-G AQP9 IL21R TNFRSF4 CD6 SCARB1

Column: 12890_2021_1799_MOESM8_ESM.xlsx-Table_S2-Unnamed_24
Caption: Encyclopedia of Genes and Genomes (KEGG) analyses were conducted by the R package "clusterProfiler" (v.3.1**8**)  Additional file 8: Table S2. The annotated gene set file used in ssGSEA
Genes (7): PAG1 EREG TNFSF14 HLA-DMB CD14 CSF3 AHCYL1

Column: 12890_2021_1799_MOESM8_ESM.xlsx-Table_S2-Unnamed_25
Caption: Encyclopedia of Genes and Genomes (KEGG) analyses were conducted by the R package "clusterProfiler" (v.3.1**8**)  Additional file 8: Table S2. The annotated gene set file used in ssGSEA
Genes (7): BLNK C3AR1 HHLA2 TNFSF4 HLA-DPA1 LAX1 SOCS2

Column: 12890_2021_1799_MOESM8_ESM.xlsx-Table_S2-Unnamed_26
Caption: Encyclopedia of Genes and Genomes (KEGG) analyses were conducted by the R package "clusterProfiler" (v.3.1**8**)  Additional file 8: Table S2. The annotated gene set file used in ssGSEA
Genes (6): IFIT3 ETV7 CD244 GNA15 BMP3 PLEK

Column: 12890_2021_1799_MOESM8_ESM.xlsx-Table_S2-Unnamed_27
Caption: Encyclopedia of Genes and Genomes (KEGG) analyses were conducted by the R package "clusterProfiler" (v.3.1**8**)  Additional file 8: Table S2. The annotated gene set file used in ssGSEA
Genes (6): CMKLR1 RETNLB BCL2L1 CX3CL1 CD274 PIK3CD

Column: 12890_2021_1799_MOESM8_ESM.xlsx-Table_S2-Unnamed_28
Caption: Encyclopedia of Genes and Genomes (KEGG) analyses were conducted by the R package "clusterProfiler" (v.3.1**8**)  Additional file 8: Table S2. The annotated gene set file used in ssGSEA
Genes (6): PTGER4 HAVCR2 SLAMF1 BMP5 IFIT2 RRAGB

Column: 12890_2021_1799_MOESM8_ESM.xlsx-Table_S2-Unnamed_29
Caption: Encyclopedia of Genes and Genomes (KEGG) analyses were conducted by the R package "clusterProfiler" (v.3.1**8**)  Additional file 8: Table S2. The annotated gene set file used in ssGSEA
Genes (6): ACSL4 CD27 LIF XCL1 ISG15 CXCR2

Column: 12890_2021_1799_MOESM8_ESM.xlsx-Table_S2-Unnamed_30
Caption: Encyclopedia of Genes and Genomes (KEGG) analyses were conducted by the R package "clusterProfiler" (v.3.1**8**)  Additional file 8: Table S2. The annotated gene set file used in ssGSEA
Genes (6): OAS2 TNFRSF10D CHRNA6 GPR171 IL15 BTLA

Column: 12890_2021_1799_MOESM8_ESM.xlsx-Table_S2-Unnamed_31
Caption: Encyclopedia of Genes and Genomes (KEGG) analyses were conducted by the R package "clusterProfiler" (v.3.1**8**)  Additional file 8: Table S2. The annotated gene set file used in ssGSEA
Genes (6): REL NAMPT BMP2 LGALS9 XCL2 BATF

Column: 12890_2021_1799_MOESM8_ESM.xlsx-Table_S2-Unnamed_32
Caption: Encyclopedia of Genes and Genomes (KEGG) analyses were conducted by the R package "clusterProfiler" (v.3.1**8**)  Additional file 8: Table S2. The annotated gene set file used in ssGSEA
Genes (6): TBX21 OAS3 TMIGD2 CXCL14 LAX1 OPRK1

Column: 12890_2021_1799_MOESM8_ESM.xlsx-Table_S2-Unnamed_33
Caption: Encyclopedia of Genes and Genomes (KEGG) analyses were conducted by the R package "clusterProfiler" (v.3.1**8**)  Additional file 8: Table S2. The annotated gene set file used in ssGSEA
Genes (6): CD2 ITGB8 CD44 ADPRH CD28 CCL28

Column: 12890_2021_1799_MOESM8_ESM.xlsx-Table_S2-Unnamed_34
Caption: Encyclopedia of Genes and Genomes (KEGG) analyses were conducted by the R package "clusterProfiler" (v.3.1**8**)  Additional file 8: Table S2. The annotated gene set file used in ssGSEA
Genes (6): TNFRSF4 PTAFR CXCL3 CD48 CD53 PPARG

Column: 12890_2021_1799_MOESM8_ESM.xlsx-Table_S2-Unnamed_35
Caption: Encyclopedia of Genes and Genomes (KEGG) analyses were conducted by the R package "clusterProfiler" (v.3.1**8**)  Additional file 8: Table S2. The annotated gene set file used in ssGSEA
Genes (6): TNFRSF25 KLHL6 BMP6 ADM ANKRD10 BST2

Column: 12890_2021_1799_MOESM8_ESM.xlsx-Table_S2-Unnamed_36
Caption: Encyclopedia of Genes and Genomes (KEGG) analyses were conducted by the R package "clusterProfiler" (v.3.1**8**)  Additional file 8: Table S2. The annotated gene set file used in ssGSEA
Genes (6): CD40LG PLAUR SLAMF6 CD274 CCL21 OAS1

Column: 12890_2021_1799_MOESM8_ESM.xlsx-Table_S2-Unnamed_37
Caption: Encyclopedia of Genes and Genomes (KEGG) analyses were conducted by the R package "clusterProfiler" (v.3.1**8**)  Additional file 8: Table S2. The annotated gene set file used in ssGSEA
Genes (6): NOX1 CASP1 ADORA2A NFKB1 CD40 CXCL9

Column: 12890_2021_1799_MOESM8_ESM.xlsx-Table_S2-Unnamed_38
Caption: Encyclopedia of Genes and Genomes (KEGG) analyses were conducted by the R package "clusterProfiler" (v.3.1**8**)  Additional file 8: Table S2. The annotated gene set file used in ssGSEA
Genes (6): PLA2G2A SIT1 LY75 VTCN1 INHBA CCL23

Column: 12890_2021_1799_MOESM8_ESM.xlsx-Table_S2-Unnamed_39
Caption: Encyclopedia of Genes and Genomes (KEGG) analyses were conducted by the R package "clusterProfiler" (v.3.1**8**)  Additional file 8: Table S2. The annotated gene set file used in ssGSEA
Genes (6): NPTN OSM IFIT1 TNFRSF4 CD160 IL6

Column: 12890_2021_1799_MOESM8_ESM.xlsx-Table_S2-Unnamed_40
Caption: Encyclopedia of Genes and Genomes (KEGG) analyses were conducted by the R package "clusterProfiler" (v.3.1**8**)  Additional file 8: Table S2. The annotated gene set file used in ssGSEA
Genes (6): CD79A IFITM3 TNFSF10 CD44 SSTR3 TNFRSF18

Column: 12890_2021_1799_MOESM8_ESM.xlsx-Table_S2-Unnamed_41
Caption: Encyclopedia of Genes and Genomes (KEGG) analyses were conducted by the R package "clusterProfiler" (v.3.1**8**)  Additional file 8: Table S2. The annotated gene set file used in ssGSEA
Genes (6): IL17RD IL1RN TNFSF15 GRSF1 CD247 TNFSF18

Column: 12890_2021_1799_MOESM8_ESM.xlsx-Table_S2-Unnamed_42
Caption: Encyclopedia of Genes and Genomes (KEGG) analyses were conducted by the R package "clusterProfiler" (v.3.1**8**)  Additional file 8: Table S2. The annotated gene set file used in ssGSEA
Genes (5): LCP2 CSF2RB IFNGR2 TNFRSF18 IL17D

Column: 12890_2021_1799_MOESM8_ESM.xlsx-Table_S2-Unnamed_43
Caption: Encyclopedia of Genes and Genomes (KEGG) analyses were conducted by the R package "clusterProfiler" (v.3.1**8**)  Additional file 8: Table S2. The annotated gene set file used in ssGSEA
Genes (5): IL27 BTNL2 TMEM184C ADGRE1 CD3D

Column: 12890_2021_1799_MOESM8_ESM.xlsx-Table_S2-Unnamed_44
Caption: Encyclopedia of Genes and Genomes (KEGG) analyses were conducted by the R package "clusterProfiler" (v.3.1**8**)  Additional file 8: Table S2. The annotated gene set file used in ssGSEA
Genes (5): VSIR IL12B CD27 NDFIP2 CCL7

Column: 12890_2021_1799_MOESM8_ESM.xlsx-Table_S2-Unnamed_45
Caption: Encyclopedia of Genes and Genomes (KEGG) analyses were conducted by the R package "clusterProfiler" (v.3.1**8**)  Additional file 8: Table S2. The annotated gene set file used in ssGSEA
Genes (5): IL1R1 CD200R1 SH2D1A ZBTB38 CSF1

Column: 12890_2021_1799_MOESM8_ESM.xlsx-Table_S2-Unnamed_46
Caption: Encyclopedia of Genes and Genomes (KEGG) analyses were conducted by the R package "clusterProfiler" (v.3.1**8**)  Additional file 8: Table S2. The annotated gene set file used in ssGSEA
Genes (5): ERI1 CXCL6 CXCR4 TNFSF4 FYB1

Column: 12890_2021_1799_MOESM8_ESM.xlsx-Table_S2-Unnamed_48
Caption: Encyclopedia of Genes and Genomes (KEGG) analyses were conducted by the R package "clusterProfiler" (v.3.1**8**)  Additional file 8: Table S2. The annotated gene set file used in ssGSEA
Genes (5): NAB1 NRP1 TGFB1I1 LYN ACAP1
